Paper: PMC6796902
Gene lists read by software from the paper's tables and supplementary files (Rummagene). Names were converted to human gene symbols, whatever the organism studied; row order is not kept.

Column: 41421_2019_111_MOESM4_ESM.xlsx-Sheet1-Symbol
Caption: (Supplementary Table S2), which were further validated by qRT-PCR (Fig. 1m and Supplementary Fig. **S3**)  Supplementary Table S3
Genes (11): CMC4 EIF3E HRAS HSPA1B MYC OST4 PDCD6 PDCD6IP PET100 PIGK RAD50
